Gene lists read by software from the paper's tables and supplementary files (Rummagene). Names were converted to human gene symbols, whatever the organism studied; row order is not kept.

Genes (8): ACYP2 CTC1 HP NAF1 RTEL1 STN1 TERT ZNF208
Column: oncotarget-06-42468.nxml--Gene
Caption: of the eight SNPs were associated with glioma risk at P < 0.05, including: rs**1**  Results for each telomere length-associated SNP, including effect on telomere length in the ENGAGE Consortium genome-wide meta-analysis and on glioma risk in the combined UCSF Adult Glioma Study (AGS), The Cancer Genome Atlas (TCGA), and Wellcome Trust Case-Control Consortium (WTCCC) dataBPdACYP2TERCNAF1TERTOBFC1CTC1ZNF208RTEL1

Paper: PMC4767445
